Paper: PMC11368877 (part 2 of 4)
Gene lists read by software from the paper's tables and supplementary files (Rummagene). Names were converted to human gene symbols, whatever the organism studied; row order is not kept.

Column: Table1.xlsx-LCUPDEGS7-Extracellular_exosome
Genes (76): AARS1, AHCY, ALDOA, ALDOC, ATAD2, ATIC, CAD, CALML3, CAND1, CCT3, CCT4, CCT5, CCT7, CKAP4, CRABP2, CSE1L, DSG2, DSP, ENO1, ENO2, EPN3, FKBP4, GARS1, GART, GFPT1, GGCT, GGH, GNG4, GPI, H2AZ1, H2BC5, HPRT1, IARS1, ITGB4, JUP, KRT16, LAD1, LRRC15, LSR, MARCKSL1, MARS1, MDH2, MMP9, NME1, OLA1, PAICS, PCNA, PDIA6, PFN2, PI15, PLAU, PLOD1, PLOD2, PRDX2, PRDX4, PSAT1, PSMD2, PTPRF, RAB15, RACGAP1, SDC1, SFN, SHMT2, SLC1A4, SLC2A1, SLC7A5, SPP1, SPRR3, SSR4, STMN1, TARS1, THY1, TMEM132A, TUBA4A, WNT1, WNT5A

Column: Table1.xlsx-LCUPDEGS7-Cell_division
Genes (66): ASPM, AURKA, AURKB, BIRC5, BUB1, BUB1B, CCNA2, CCNB1, CCNB2, CCNE1, CCNE2, CCNF, CDC20, CDC25A, CDC6, CDC7, CDCA3, CDCA5, CDCA8, CDK4, CENPA, CENPE, CENPF, CEP55, CHEK2, CIT, CKAP5, CKS2, ECT2, ERCC6L, KIF11, KIF18B, KIF23, KIF2C, KIFC1, KNTC1, MAD2L1, MCM5, NCAPD2, NCAPD3, NCAPG, NCAPG2, NCAPH, NDC80, NEK2, NUF2, NUSAP1, OIP5, PIMREG, PLK1, PRC1, PTTG1, RACGAP1, RAE1, RCC1, SKA1, SPAG5, SPC25, TACC3, TIMELESS, TPX2, UBE2C, USP39, VRK1, ZWILCH, ZWINT

Column: Table1.xlsx-LCUPDEGS7-DNA-binding
Genes (67): APEX1, BLM, BMAL2, BRCA1, CENPA, DLX5, DNMT1, DSCC1, E2F1, E2F3, ENO1, ERCC6L, ETV4, EXO1, FANCI, FOXE1, FOXM1, H1-0, H2AZ1, H2BC5, HDGF, HJURP, HMGA1, HMGB3, HOXA10, HOXC6, HROB, ILF2, KIF22, KIF4A, MCM10, MCM2, MCM3, MCM4, MCM5, MCM6, MCM7, MKI67, MND1, MSH2, MSH6, MYBL2, NEIL3, NUSAP1, PARP1, PCNA, POLB, POLE, POLE2, PRIM2, PRKDC, RAD51AP1, RAD54B, RAD54L, RCC1, RFC3, SMARCB1, SOX12, SOX4, SSRP1, TCF3, TFAP2A, TFAP2C, TOP2A, TOPBP1, TTF2, ZFP64

Column: Table1.xlsx-LCUPDEGS7-RNA_binding
Genes (51): ALDH18A1, ALDOA, APEX1, BRCA1, CCT3, CCT4, CKAP4, DNMT1, DSP, EIF4G1, ENO1, ESRP1, FARSA, FKBP3, FKBP4, FXR1, H1-0, HDAC2, HDGF, HMGA1, HMGB3, HNRNPAB, ILF2, LSM2, MDH2, MKI67, MRPL3, NME1, NOC2L, NOP2, NPM3, NUSAP1, PARP1, PRKDC, PRMT1, PUS7, RAD51AP1, RAE1, RANGAP1, RNASEH2A, RRP1, SERPINH1, SNRPD1, SPATS2, SRPK1, SSRP1, STIP1, TARBP1, TOP2A, TSFM, UBE2L3

Column: Table1.xlsx-LCUPDEGS7-Methylation
Genes (44): CCT4, CCT7, CENPA, CENPE, CENPF, DNAJA3, DNMT1, DSP, E2F1, EEF1A2, EIF4G1, EPRS1, ESRP1, FEN1, FKBP4, FXR1, GNG4, GORASP2, H2AZ1, H2BC5, HDAC1, HMGA1, HNRNPAB, HROB, ILF2, ITPKA, LAD1, LMNB1, LMNB2, NPM3, PCNA, POLB, PPM1G, PPME1, RAB15, RCC1, RNF187, RRP1, SNRPD1, STMN1, TCF3, TUBA4A, WASF1, YKT6

Column: Table1.xlsx-LCUPDEGS7-DNA_damage
Genes (38): ACTL6A, APEX1, BLM, BRCA1, CHAF1A, CHAF1B, CHEK1, CHEK2, DTL, EXO1, FANCE, FANCG, FANCI, FEN1, FOXM1, HROB, MCM10, MSH2, MSH6, NEIL3, PARP1, PCNA, POLB, POLD2, POLE, POLQ, PRKDC, PRPF19, PTTG1, RAD51AP1, RAD54B, RAD54L, RFWD3, SSRP1, TIMELESS, TOPBP1, UBE2T, UNG

Column: Table1.xlsx-LCUPDEGS7-Cell_cycle
Genes (37): AURKB, BUB1, BUB1B, CCNA2, CCNB1, CCNB2, CCNE1, CCNE2, CDC20, CDC25A, CDC6, CDC7, CDCA5, CDK4, CHEK1, CHEK2, E2F1, E2F3, ESPL1, HDAC1, HDAC2, MAD2L1, MCM2, MCM3, MCM4, MCM5, MCM6, MCM7, NDC80, PCNA, PKMYT1, PLK1, PRKDC, PTTG1, SFN, SKP2, TTK

Column: Table1.xlsx-LCUPDEGS7-DNA_repair
Genes (36): ACTL6A, APEX1, BLM, BRCA1, CHAF1A, CHAF1B, CHEK1, EXO1, FANCG, FANCI, FEN1, FOXM1, KIF22, MSH2, MSH6, NUDT1, PARP1, POLB, POLD2, POLE, POLE2, POLQ, PRPF19, PTTG1, RAD51AP1, RAD54L, RFC2, RFC3, RFC4, RRM1, SSRP1, TIMELESS, TOPBP1, TTF2, UBE2T, UNG

Column: Table1.xlsx-LCUPDEGS7-Macromolecular_complex
Genes (35): ACTL6A, ASF1B, BIRC5, BLM, BRCA1, CAD, CDCA8, CHAF1A, CHAF1B, CHEK1, CKAP5, E2F1, FEN1, FKBP4, GOLT1B, HDAC1, HDAC2, IRAK1, KIF11, MAGED1, MAPK6, NEK2, PARP1, POLB, PRKDC, RAD51AP1, RAD54L, RCC1, SDC1, SLC7A1, SMARCB1, STIP1, TCF3, TOP2A, WASF1

Column: Table1.xlsx-LCUPDEGS7-Positive_regulation_of_transcription_DNA-templated
Genes (30): ACTL6A, ATAD2, BLM, BMAL2, BRCA1, CCNA2, CHEK2, COL1A1, DLX5, E2F1, ETV4, FOXE1, FOXM1, HDAC1, HDAC2, HMGA1, HNRNPAB, ILF2, MAGED1, MLLT11, RNF187, SF3B3, SHC1, SOX4, SPP1, TCF3, TFAP2A, UBE2L3, WNT1, WNT5A

Column: Table1.xlsx-LCUPDEGS7-DNA_replication
Genes (29): BLM, CDC6, CHAF1A, CHAF1B, DSCC1, DTL, FEN1, GINS1, GINS2, GINS3, GINS4, MCM10, MCM2, MCM3, MCM4, MCM5, MCM6, MCM7, PCNA, POLA2, POLB, POLD2, POLE, POLE2, PRIM2, RFC2, RFC3, RFC4, SSRP1

Column: Table1.xlsx-LCUPDEGS7-Apoptotic_process
Genes (25): AURKA, BIK, BIRC5, BUB1, BUB1B, C1QBP, CDCA7, CHEK1, CKAP2, ESPL1, FXR1, GREM1, MCM2, MELK, MMP9, NOC2L, PAK6, PARP1, PMAIP1, PRAME, SULF1, TMEM14A, TNFRSF21, TPX2, TRAF4

Column: Table1.xlsx-LCUPDEGS7-Protein_phosphorylation
Genes (24): AURKA, AURKB, BIRC5, CCNE1, CDK4, CHEK1, CHEK2, DGUOK, EIF2AK1, IRAK1, MAPK6, MARK1, MELK, NEK2, PAK6, PDK1, PKMYT1, PLK1, PLK4, PRKDC, RSRC1, SRPK1, VRK1, WNT5A

Column: Table1.xlsx-LCUPDEGS7-Positive_regulation_of_cell_proliferation
Genes (23): ACTL6A, BIRC5, CDC20, CDC7, CDK4, E2F3, EZH2, FOXM1, GREM1, HDAC1, HDAC2, KIF14, MARCKSL1, NOP2, PRAME, PRC1, PRMT1, PTHLH, RNF187, SHC1, SOX4, TTK, WNT1

Column: Table1.xlsx-LCUPDEGS7-Negative_regulation_of_transcription_DNA-templated
Genes (23): APEX1, BIRC5, BRCA1, CENPF, DEPDC1, E2F1, ENO1, EZH2, FOXE1, FOXM1, GMNN, GREM1, HDAC1, HDAC2, HMGA1, KDM5B, LOXL2, PARP1, PRAME, SHC1, TFAP2A, TIMELESS, WNT5A

Column: Table1.xlsx-LCUPDEGS7-Pathways_in_cancer
Genes (23): BIRC5, CALML3, CCNA2, CCNE1, CCNE2, CDK4, CKS2, E2F1, E2F3, GNG4, HDAC1, HDAC2, JUP, MMP1, MMP9, MSH2, MSH6, PMAIP1, SKP2, SLC2A1, TRAF4, WNT1, WNT5A

Column: Table1.xlsx-LCUPDEGS7-Negative_regulation_of_apoptotic_process
Genes (21): AURKA, BIRC5, DNAJA3, GREM1, HDAC1, HDAC2, KIF14, MAD2L1, MMP9, PLK1, PPIF, PRAME, PRDX2, PRKDC, SHC1, STIL, TFAP2A, TMEM14A, UNG, WNT1, WNT5A

Column: Table1.xlsx-LCUPDEGS7-Cell_adhesion
Genes (19): CASK, CDH3, CNTNAP2, COL1A1, COL5A1, COL7A1, DSG2, FAP, FERMT1, ITGB4, JUP, LOXL2, PTPRF, SPP1, THBS2, THY1, TPBG, TROAP, VCAN

Column: Table1.xlsx-LCUPDEGS7-MicroRNAs_in_cancer
Genes (18): BRCA1, CCNE1, CCNE2, CDC25A, CDCA5, DNMT1, E2F1, E2F3, EZH2, HDAC1, HDAC2, KIF23, MMP9, PLAU, SHC1, SLC7A1, SOX4, STMN1

Column: Table1.xlsx-LCUPDEGS7-DNA_replication_1
Genes (17): FEN1, MCM2, MCM3, MCM4, MCM5, MCM6, MCM7, PCNA, POLA2, POLD2, POLE, POLE2, PRIM2, RFC2, RFC3, RFC4, RNASEH2A

Column: Table1.xlsx-LCUPDEGS7-Human_T-cell_leukemia_virus_1_infection
Genes (17): BUB1B, CCNA2, CCNB2, CCNE1, CCNE2, CDC20, CDK4, CHEK1, CHEK2, E2F1, E2F3, ESPL1, MAD2L1, POLB, PTTG1, SLC2A1, TCF3

Column: Table1.xlsx-LCUPDEGS7-Cell_proliferation
Genes (16): AURKB, BUB1, CDC25A, CKS2, CNTNAP2, DLX5, MARCKSL1, MCM10, MCM7, MELK, MKI67, PDK1, SACK1A, TACC3, UBE2L3, UCHL1

Column: Table1.xlsx-LCUPDEGS7-Cellular_senescence
Genes (16): CALML3, CCNA2, CCNB1, CCNB2, CCNE1, CCNE2, CDC25A, CDK4, CHEK1, CHEK2, E2F1, E2F3, EIF4EBP1, FOXM1, MAPK13, MYBL2

Column: Table1.xlsx-LCUPDEGS7-Human_papillomavirus_infection
Genes (16): CCNA2, CCNE1, CCNE2, CDK4, COL1A1, E2F1, EIF4EBP1, HDAC1, HDAC2, ITGB4, PPP2R3A, SPP1, THBS2, TUBG1, WNT1, WNT5A

Column: Table1.xlsx-LCUPDEGS7-Chromatin_remodeling
Genes (16): ACTL6A, AURKA, BUB1, CHEK1, ERCC6L, HDAC1, HDAC2, HDGF, KDM5B, NPM3, PRMT1, RAD54B, RAD54L, SMARCB1, TTF2, VRK1

Column: Table1.xlsx-LCUPDEGS7-Histone_binding
Genes (15): ASF1B, ATAD2, CHAF1B, CKS2, HDAC2, HJURP, KDM5B, MCM2, NCAPD2, NCAPD3, NOC2L, NPM3, RCC1, SSRP1, VRK1

Column: Table1.xlsx-LCUPDEGS7-Cell_junction
Genes (15): CNTNAP2, COL17A1, DBN1, DSG2, DSP, ECT2, FAP, FERMT1, ITGB4, JUP, LSR, PERP, SHC1, TRAF4, WASF1

Column: Table1.xlsx-LCUPDEGS7-Epstein-Barr_virus_infection
Genes (14): CCNA2, CCNE1, CCNE2, CDK4, E2F1, E2F3, HDAC1, HDAC2, IRAK1, MAPK13, PSMC4, PSMD2, PSMD8, SKP2

Column: Table1.xlsx-LCUPDEGS7-Base_excision_repair
Genes (13): APEX1, FEN1, NEIL3, PARP1, PCNA, POLB, POLD2, POLE, POLE2, RFC2, RFC3, RFC4, UNG

Column: Table1.xlsx-LCUPDEGS7-Hydroxylation
Genes (13): AHCY, ALDOA, COL10A1, COL11A1, COL17A1, COL1A1, COL5A1, COL5A2, COL7A1, ENO1, ENO2, GPI, H2BC5

Column: Table1.xlsx-LCUPDEGS7-Viral_carcinogenesis
Genes (13): CCNA2, CCNE1, CCNE2, CDC20, CDK4, CHEK1, DNAJA3, H2BC5, HDAC1, HDAC2, PMAIP1, POLB, SKP2

Column: Table1.xlsx-LCUPDEGS7-Positive_regulation_of_apoptotic_process
Genes (13): C1QBP, DNAJA3, E2F1, ECT2, EEF1A2, FAM162A, MELK, MLLT11, MMP9, PMAIP1, PRKDC, SOX4, TOP2A

Column: Table1.xlsx-LCUPDEGS7-p53_signaling_pathway
Genes (11): CCNB1, CCNB2, CCNE1, CCNE2, CDK4, CHEK1, CHEK2, PERP, PMAIP1, RRM2, SFN

Column: Table1.xlsx-LCUPDEGS7-Biological_rhythms
Genes (11): BMAL2, DTL, EZH2, GFPT1, HDAC1, HDAC2, KDM5B, MAGED1, PRKDC, TIMELESS, TOP2A

Column: Table1.xlsx-LCUPDEGS7-Hepatitis_B
Genes (10): BIRC5, CCNA2, CCNE1, CCNE2, E2F1, E2F3, IRAK1, MAPK13, MMP9, PCNA

Column: Table1.xlsx-LCUPDEGS7-Transcription_factor_complex
Genes (10): APEX1, BMAL2, CDK4, E2F3, HMGA1, HOXA10, PARP1, PRKDC, SOX4, TCF3

Column: Table1.xlsx-LCUPDEGS7-Biosynthesis_of_cofactors
Genes (9): CAD, EPRS1, FLAD1, GGH, MTHFD2, NME1, NME4, PSAT1, SHMT2

Column: Table1.xlsx-LCUPDEGS7-Transcription_corepressor_activity
Genes (9): APEX1, C1QBP, ENO1, EZH2, GMNN, HDAC1, HDGF, KDM5B, NOC2L

Column: Table1.xlsx-LCUPDEGS7-Prenylation
Genes (9): CENPE, CENPF, GNG4, LMNB1, LMNB2, RAB15, RAB38, UCHL1, YKT6

Column: Table1.xlsx-LCUPDEGS7-Mismatch_repair
Genes (8): EXO1, MSH2, MSH6, PCNA, POLD2, RFC2, RFC3, RFC4

Column: Table1.xlsx-LCUPDEGS7-Biosynthesis_of_amino_acids
Genes (8): ALDH18A1, ALDOA, ALDOC, ENO1, ENO2, PSAT1, PYCR1, SHMT2

Column: Table1.xlsx-LCUPDEGS7-Small_cell_lung_cancer
Genes (8): CCNE1, CCNE2, CDK4, CKS2, E2F1, E2F3, SKP2, TRAF4

Column: Table1.xlsx-LCUPDEGS7-Drug_metabolism_-_other_enzymes
Genes (7): HPRT1, NME1, NME4, RRM1, RRM2, TK1, UCK2

Column: Table1.xlsx-LCUPDEGS7-Positive_regulation_of_canonical_Wnt_signaling_pathway
Genes (7): ASPM, CDH3, COL1A1, DLX5, JUP, PPP2R3A, SOX4

Column: Table1.xlsx-LCUPDEGS7-Histone_deacetylase_binding
Genes (7): CDC20, GMNN, HDAC1, HDAC2, HOXA10, PARP1, TOP2A

Column: Table1.xlsx-LCUPDEGS7-Protein_digestion_and_absorption
Genes (7): COL10A1, COL11A1, COL17A1, COL1A1, COL5A1, COL5A2, COL7A1

Column: Table1.xlsx-LCUPDEGS7-HIF-1_signaling_pathway
Genes (7): ALDOA, ALDOC, EIF4EBP1, ENO1, ENO2, PDK1, SLC2A1

Column: Table1.xlsx-LCUPDEGS7-Somatic_hypermutation_of_immunoglobulin_genes
Genes (6): EXO1, MSH2, MSH6, POLB, POLQ, UNG

Column: Table1.xlsx-LCUPDEGS7-Positive_regulation_of_telomere_maintenance_via_telomerase
Genes (6): AURKB, CCT3, CCT4, CCT5, CCT7, NEK2

Column: Table1.xlsx-LCUPDEGS7-Homologous_recombination
Genes (6): BLM, BRCA1, POLD2, RAD54B, RAD54L, TOPBP1

Column: Table1.xlsx-LCUPDEGS7-Negative_regulation_of_translation
Genes (6): EIF4EBP1, EPRS1, FXR1, PUS7, SHMT2, TYMS

Column: Table1.xlsx-ChEA3-TF; Table2.xlsx-ChEA3-TF; Table3.xlsx-ChEA3-TF
Genes (1609): ADNP, ADNP2, AEBP1, AEBP2, AHCTF1, AHDC1, AHR, AHRR, AIRE, AKAP8, AKAP8L, AKNA, ALX1, ALX3, ALX4, ANHX, ANKZF1, AR, ARGFX, ARHGAP35, ARID2, ARID3A, ARID3B, ARID3C, ARID5A, ARID5B, ARNT, ARNT2, ARX, ASCL1, ASCL2, ASCL3, ASCL4, ASCL5, ASH1L, ATF1, ATF2, ATF3, ATF4, ATF5, ATF6, ATF6B, ATF7, ATMIN, ATOH1, ATOH7, ATOH8, BACH1, BACH2, BARHL1, BARHL2, BARX1, BARX2, BATF, BATF2, BATF3, BAZ2A, BAZ2B, BBX, BCL11A, BCL11B, BCL6, BCL6B, BHLHA15, BHLHA9, BHLHE22, BHLHE23, BHLHE40, BHLHE41, BMAL1, BMAL2, BNC1, BNC2, BPTF, BRF2, BSX, CAMTA1, CAMTA2, CARF, CASZ1, CBLL2, CBX2, CC2D1A, CCDC17, CDC5L, CDX1, CDX2, CDX4, CEBPA, CEBPB, CEBPD, CEBPE, CEBPG, CEBPZ, CENPA, CENPB, CENPS, CENPT, CENPX, CGGBP1, CHAMP1, CHCHD3, CIC, CLOCK, CPEB1, CPXCR1, CREB1, CREB3, CREB3L1, CREB3L2, CREB3L3, CREB3L4, CREB5, CREBL2, CREBZF, CREM, CRX, CSRNP1, CSRNP2, CSRNP3, CTCF, CTCFL, CUX1, CUX2, CXXC1, CXXC4, CXXC5, DACH1, DACH2, DBP, DBX1, DBX2, DDIT3, DEAF1, DLX1, DLX2, DLX3, DLX4, DLX5, DLX6, DMBX1, DMRT1, DMRT2, DMRT3, DMRTA1, DMRTA2, DMRTB1, DMRTC2, DMTF1, DNMT1, DNTTIP1, DOT1L, DPF1, DPF3, DPRX, DR1, DRAP1, DRGX, DUX4, DUXA, DZIP1, E2F1, E2F2, E2F3, E2F4, E2F5, E2F6, E2F7, E2F8, E4F1, EBF1, EBF2, EBF3, EBF4, EEA1, EGR1, EGR2, EGR3, EGR4, EHF, ELF1, ELF2, ELF3, ELF4, ELF5, ELK1, ELK3, ELK4, EMX1, EMX2, EN1, EN2, EOMES, EPAS1, ERF, ERG, ESR1, ESR2, ESRRA, ESRRB, ESRRG, ESX1, ETS1, ETS2, ETV1, ETV2, ETV3, ETV3L, ETV4, ETV5, ETV6, ETV7, EVX1, EVX2, FAM170A, FBXL19, FERD3L, FEV, FEZF1, FEZF2, FIGLA, FIZ1, FLI1, FLYWCH1, FOS, FOSB, FOSL1, FOSL2, FOXA1, FOXA2, FOXA3, FOXB1, FOXB2, FOXC1, FOXC2, FOXD1, FOXD2, FOXD3, FOXD4, FOXD4L1, FOXD4L3, FOXD4L4, FOXD4L5, FOXD4L6, FOXE1, FOXE3, FOXF1, FOXF2, FOXG1, FOXH1, FOXI1, FOXI2, FOXI3, FOXJ1, FOXJ2, FOXJ3, FOXK1, FOXK2, FOXL1, FOXL2, FOXM1, FOXN1, FOXN2, FOXN3, FOXN4, FOXO1, FOXO3, FOXO4, FOXO6, FOXP1, FOXP2, FOXP3, FOXP4, FOXQ1, FOXR1, FOXR2, FOXS1, GABPA, GATA1, GATA2, GATA3, GATA4, GATA5, GATA6, GATAD2A, GATAD2B, GBX1, GBX2, GCM1, GCM2, GFI1, GFI1B, GLI1, GLI2, GLI3, GLI4, GLIS1, GLIS2, GLIS3, GLMP, GLYR1, GMEB1, GMEB2, GPBP1, GPBP1L1, GRHL1, GRHL2, GRHL3, GSC, GSC2, GSX1, GSX2, GTF2B, GTF2I, GTF2IRD1, GTF2IRD2, GTF2IRD2B, GTF3A, GZF1, HAND1, HAND2, HBP1, HDX, HELT, HES1, HES2, HES3, HES4, HES5, HES6, HES7, HESX1, HEY1, HEY2, HEYL, HHEX, HIC1, HIC2, HIF1A, HIF3A, HINFP, HIVEP1, HIVEP2, HIVEP3, HLF, HLX, HMBOX1, HMG20A, HMG20B, HMGA1, HMGA2, HMGN3, HMX1, HMX2, HMX3, HNF1A, HNF1B, HNF4A, HNF4G, HOMEZ, HOXA1, HOXA10, HOXA11, HOXA13, HOXA2, HOXA3, HOXA4, HOXA5, HOXA6, HOXA7, HOXA9, HOXB1, HOXB13, HOXB2, HOXB3, HOXB4, HOXB5, HOXB6, HOXB7, HOXB8, HOXB9, HOXC10, HOXC11, HOXC12, HOXC13, HOXC4, HOXC5, HOXC6, HOXC8, HOXC9, HOXD1, HOXD10, HOXD11, HOXD12, HOXD13, HOXD3, HOXD4, HOXD8, HOXD9, HSF1, HSF2, HSF4, HSF5, HSFX1, HSFX2, HSFY1, HSFY2, IKZF1, IKZF2, IKZF3, IKZF4, IKZF5, INSM1, INSM2, IRF1, IRF2, IRF3, IRF4, IRF5, IRF6, IRF7, IRF8, IRF9, IRX1, IRX2, IRX3, IRX4, IRX5, IRX6, ISL1, ISL2, ISX, JAZF1, JDP2, JRK, JRKL, JUN, JUNB, JUND, KAT7, KCMF1, KCNIP3, KDM2A, KDM2B, KDM5B, KIN, KLF1, KLF10, KLF11, KLF12, KLF13, KLF14, KLF15, KLF16, KLF17, KLF2, KLF3, KLF4, KLF5, KLF6, KLF7, KLF8, KLF9, KMT2A, KMT2B, L3MBTL1, L3MBTL3, L3MBTL4, LBX1, LBX2, LCOR, LCORL, LEF1, LEUTX, LHX1, LHX2, LHX3, LHX4, LHX5, LHX6, LHX8, LHX9, LIN28A, LIN28B, LIN54, LMX1A, LMX1B, LTF, LYL1, MAF, MAFA, MAFB, MAFF, MAFG, MAFK, MAX, MAZ, MBD1, MBD2, MBD3, MBD4, MBD6, MBNL2, MECOM, MECP2, MEF2A, MEF2B, MEF2C, MEF2D, MEIS1, MEIS2, MEIS3, MEOX1, MEOX2, MESP1, MESP2, MGA, MITF, MIXL1, MKX, MLX, MLXIP, MLXIPL, MNT, MNX1, MSANTD1, MSANTD3, MSANTD4, MSC, MSGN1, MSX1, MSX2, MTERF1, MTERF2, MTERF3, MTERF4, MTF1, MTF2, MXD1, MXD3, MXD4, MXI1, MYB, MYBL1, MYBL2, MYC, MYCL, MYCN, MYF5, MYF6, MYNN, MYOD1, MYOG, MYPOP, MYRF, MYRFL, MYSM1, MYT1, MYT1L, MZF1, NACC2, NAIF1, NANOG, NANOGNB, NANOGP8, NCOA1, NCOA2, NCOA3, NEUROD1, NEUROD2, NEUROD4, NEUROD6, NEUROG1, NEUROG2, NEUROG3, NFAT5, NFATC1, NFATC2, NFATC3, NFATC4, NFE2, NFE2L1, NFE2L2, NFE2L3, NFIA, NFIB, NFIC, NFIL3, NFIX, NFKB1, NFKB2, NFX1, NFXL1, NFYA, NFYB, NFYC, NHLH1, NHLH2, NKRF, NME2, NOBOX, NOTO, NPAS1, NPAS2, NPAS3, NPAS4, NR0B1, NR1D1, NR1D2, NR1H2, NR1H3, NR1H4, NR1I2, NR1I3, NR2C1, NR2C2, NR2E1, NR2E3, NR2F1, NR2F2, NR2F6, NR3C1, NR3C2, NR4A1, NR4A2, NR4A3, NR5A1, NR5A2, NR6A1, NRF1, NRL, OLIG1, OLIG2, OLIG3, ONECUT1, ONECUT2, ONECUT3, OSR1, OSR2, OTP, OTX1, OTX2, OVOL1, OVOL2, OVOL3, PA2G4, PATZ1, PAX1, PAX2, PAX3, PAX4, PAX5, PAX6, PAX7, PAX8, PAX9, PBX1, PBX2, PBX3, PBX4, PCGF2, PCGF6, PDX1, PEG3, PGR, PHF1, PHF20, PHF21A, PHOX2A, PHOX2B, PIN1, PITX1, PITX2, PITX3, PKNOX1, PKNOX2, PLAG1, PLAGL1, PLAGL2, PLSCR1, POGK, POU1F1, POU2AF1, POU2F1, POU2F2, POU2F3, POU3F1, POU3F2, POU3F3, POU3F4, POU4F1, POU4F2, POU4F3, POU5F1, POU5F1B, POU5F2, POU6F1, POU6F2, PPARA, PPARD, PPARG, PRDM1, PRDM10, PRDM12, PRDM13, PRDM14, PRDM15, PRDM16, PRDM2, PRDM4, PRDM5, PRDM6, PRDM8, PRDM9, PREB, PRMT3, PROP1, PROX1, PROX2, PRR12, PRRX1, PRRX2, PTF1A, PURA, PURB, PURG, RAG1, RARA, RARB, RARG, RAX, RAX2, RBAK, RBCK1, RBPJ, RBPJL, RBSN, REL, RELA, RELB, REPIN1, REST, REXO4, RFX1, RFX2, RFX3, RFX4, RFX5, RFX6, RFX7, RFX8, RHOXF1, RHOXF2, RHOXF2B, RLF, RORA, RORB, RORC, RREB1, RUNX1, RUNX2, RUNX3, RXRA, RXRB, RXRG, SAFB, SAFB2, SALL1, SALL2, SALL3, SALL4, SATB1, SATB2, SCAND3, SCMH1, SCML4, SCRT1, SCRT2, SCX, SEBOX, SETBP1, SETDB1, SETDB2, SGSM2, SHOX, SHOX2, SIM1, SIM2, SIX1, SIX2, SIX3, SIX4, SIX5, SIX6, SKI, SKIL, SKOR1, SKOR2, SLC2A4RG, SMAD1, SMAD3, SMAD4, SMAD5, SMAD9, SMYD3, SNAI1, SNAI2, SNAI3, SNAPC2, SNAPC4, SNAPC5, SOHLH1, SOHLH2, SON, SOX1, SOX10, SOX11, SOX12, SOX13, SOX14, SOX15, SOX17, SOX18, SOX2, SOX21, SOX3, SOX30, SOX4, SOX5, SOX6, SOX7, SOX8, SOX9, SP1, SP100, SP110, SP140, SP140L, SP2, SP3, SP4, SP5, SP6, SP7, SP8, SP9, SPDEF, SPEN, SPI1, SPIB, SPIC, SPZ1, SRCAP, SREBF1, SREBF2, SRF, SRY, ST18, STAT1, STAT2, STAT3, STAT4, STAT5A, STAT5B, STAT6, TAL1, TAL2, TBP, TBPL1, TBPL2, TBR1, TBX1, TBX10, TBX15, TBX18, TBX19, TBX2, TBX20, TBX21, TBX22, TBX3, TBX4, TBX5, TBX6, TBXT, TCF12, TCF15, TCF20, TCF21, TCF23, TCF24, TCF3, TCF4, TCF7, TCF7L1, TCF7L2, TCFL5, TEAD1, TEAD2, TEAD3, TEAD4, TEF, TERB1, TERF1, TERF2, TET1, TET2, TET3, TFAP2A, TFAP2B, TFAP2C, TFAP2D, TFAP2E, TFAP4, TFCP2, TFCP2L1, TFDP1, TFDP2, TFDP3, TFE3, TFEB, TFEC, TGIF1, TGIF2, TGIF2LX, TGIF2LY, THAP1, THAP10, THAP11, THAP12, THAP2, THAP3, THAP4, THAP5, THAP6, THAP7, THAP8, THAP9, THRA, THRB, THYN1, TIGD1, TIGD2, TIGD3, TIGD4, TIGD5, TIGD6, TIGD7, TLX1, TLX2, TLX3, TMF1, TOPORS, TP53, TP63, TP73, TPRX1, TRAFD1, TRERF1, TRPS1, TSC22D1, TSHZ1, TSHZ2, TSHZ3, TTF1, TWIST1, TWIST2, UBP1, UNCX, USF1, USF2, USF3, VAX1, VAX2, VDR, VENTX, VEZF1, VSX1, VSX2, WIZ, WT1, XBP1, XPA, YBX1, YBX2, YBX3, YY1, YY2, ZBED1, ZBED11, ZBED2, ZBED3, ZBED4, ZBED5, ZBED6, ZBTB1, ZBTB10, ZBTB11, ZBTB12, ZBTB14, ZBTB16, ZBTB17, ZBTB18, ZBTB2, ZBTB20, ZBTB21, ZBTB22, ZBTB24, ZBTB25, ZBTB26, ZBTB3, ZBTB32, ZBTB33, ZBTB34, ZBTB35, ZBTB37, ZBTB38, ZBTB39, ZBTB4, ZBTB40, ZBTB41, ZBTB42, ZBTB43, ZBTB44, ZBTB45, ZBTB46, ZBTB47, ZBTB48, ZBTB49, ZBTB5, ZBTB6, ZBTB7A, ZBTB7B, ZBTB7C, ZBTB8A, ZBTB8B, ZBTB9, ZC3H8, ZEB1, ZEB2, ZFAT, ZFHX2, ZFHX3, ZFHX4, ZFP1, ZFP14, ZFP2, ZFP28, ZFP3, ZFP30, ZFP37, ZFP41, ZFP42, ZFP57, ZFP62, ZFP64, ZFP69, ZFP69B, ZFP82, ZFP90, ZFP91, ZFP92, ZFPM1, ZFPM2, ZFX, ZFY, ZGLP1, ZGPAT, ZHX1, ZHX2, ZHX3, ZIC1, ZIC2, ZIC3, ZIC4, ZIC5, ZIK1, ZIM2, ZIM3, ZKSCAN1, ZKSCAN2, ZKSCAN3, ZKSCAN4, ZKSCAN5, ZKSCAN7, ZKSCAN8, ZMAT1, ZMAT4, ZNF10, ZNF100, ZNF101, ZNF107, ZNF112, ZNF114, ZNF117, ZNF12, ZNF121, ZNF124, ZNF132, ZNF133, ZNF134, ZNF135, ZNF136, ZNF138, ZNF14, ZNF140, ZNF141, ZNF142, ZNF143, ZNF146, ZNF148, ZNF154, ZNF155, ZNF157, ZNF16, ZNF160, ZNF165, ZNF169, ZNF17, ZNF174, ZNF175, ZNF177, ZNF18, ZNF180, ZNF181, ZNF182, ZNF184, ZNF189, ZNF19, ZNF195, ZNF197, ZNF2, ZNF20, ZNF200, ZNF202, ZNF205, ZNF207, ZNF208, ZNF211, ZNF212, ZNF213, ZNF214, ZNF215, ZNF217, ZNF219, ZNF22, ZNF221, ZNF222, ZNF223, ZNF224, ZNF225, ZNF226, ZNF227, ZNF229, ZNF23, ZNF230, ZNF232, ZNF233, ZNF234, ZNF235, ZNF236, ZNF239, ZNF24, ZNF248, ZNF25, ZNF250, ZNF251, ZNF253, ZNF254, ZNF256, ZNF257, ZNF26, ZNF260, ZNF263, ZNF264, ZNF266, ZNF267, ZNF268, ZNF273, ZNF274, ZNF275, ZNF276, ZNF277, ZNF28, ZNF280A, ZNF280B, ZNF280C, ZNF280D, ZNF281, ZNF282, ZNF283, ZNF284, ZNF285, ZNF286A, ZNF287, ZNF292, ZNF296, ZNF3, ZNF30, ZNF300, ZNF302, ZNF304, ZNF311, ZNF316, ZNF317, ZNF318, ZNF319, ZNF32, ZNF320, ZNF322, ZNF324, ZNF324B, ZNF326, ZNF329, ZNF331, ZNF333, ZNF334, ZNF335, ZNF337, ZNF33A, ZNF33B, ZNF34, ZNF341, ZNF343, ZNF345, ZNF346, ZNF347, ZNF35, ZNF350, ZNF354A, ZNF354B, ZNF354C, ZNF358, ZNF362, ZNF365, ZNF366, ZNF367, ZNF37A, ZNF382, ZNF383, ZNF384, ZNF385A, ZNF385B, ZNF385C, ZNF385D, ZNF391, ZNF394, ZNF395, ZNF396, ZNF397, ZNF398, ZNF404, ZNF407, ZNF408, ZNF41, ZNF410, ZNF414, ZNF415, ZNF416, ZNF417, ZNF418, ZNF419, ZNF420, ZNF423, ZNF425, ZNF426, ZNF428, ZNF429, ZNF43, ZNF430, ZNF431, ZNF432, ZNF433, ZNF436, ZNF438, ZNF439, ZNF44, ZNF440, ZNF441, ZNF442, ZNF443, ZNF444, ZNF445, ZNF446, ZNF449, ZNF45, ZNF451, ZNF454, ZNF460, ZNF461, ZNF462, ZNF467, ZNF468, ZNF469, ZNF470, ZNF471, ZNF473, ZNF474, ZNF479, ZNF48, ZNF480, ZNF483, ZNF484, ZNF485, ZNF486, ZNF487, ZNF488, ZNF490, ZNF491, ZNF492, ZNF493, ZNF496, ZNF497, ZNF500, ZNF501, ZNF502, ZNF503, ZNF506, ZNF507, ZNF510, ZNF511, ZNF512, ZNF512B, ZNF513, ZNF514, ZNF516, ZNF517, ZNF518A, ZNF518B, ZNF519, ZNF521, ZNF524, ZNF525, ZNF526, ZNF527, ZNF528, ZNF529, ZNF530, ZNF532, ZNF534, ZNF536, ZNF540, ZNF541, ZNF543, ZNF544, ZNF546, ZNF547, ZNF548, ZNF549, ZNF550, ZNF551, ZNF552, ZNF554, ZNF555, ZNF556, ZNF557, ZNF558, ZNF559, ZNF560, ZNF561, ZNF562, ZNF563, ZNF564, ZNF565, ZNF566, ZNF567, ZNF568, ZNF569, ZNF57, ZNF570, ZNF571, ZNF572, ZNF573, ZNF574, ZNF575, ZNF576, ZNF577, ZNF578, ZNF579, ZNF580, ZNF581, ZNF582, ZNF583, ZNF584, ZNF585A, ZNF585B, ZNF586, ZNF587, ZNF587B, ZNF589, ZNF592, ZNF594, ZNF595, ZNF596, ZNF597, ZNF598, ZNF599, ZNF600, ZNF605, ZNF606, ZNF607, ZNF608, ZNF609, ZNF610, ZNF611, ZNF613, ZNF614, ZNF615, ZNF616, ZNF618, ZNF619, ZNF620, ZNF621, ZNF623, ZNF624, ZNF625, ZNF626, ZNF627, ZNF628, ZNF629, ZNF630, ZNF639, ZNF641, ZNF644, ZNF646, ZNF648, ZNF649, ZNF652, ZNF653, ZNF654, ZNF655, ZNF658, ZNF66, ZNF660, ZNF662, ZNF664, ZNF665, ZNF667, ZNF668, ZNF669, ZNF670, ZNF671, ZNF672, ZNF674, ZNF675, ZNF676, ZNF677, ZNF678, ZNF679, ZNF680, ZNF681, ZNF682, ZNF683, ZNF684, ZNF687, ZNF688, ZNF689, ZNF69, ZNF691, ZNF692, ZNF695, ZNF696, ZNF697, ZNF699, ZNF7, ZNF70, ZNF700, ZNF701, ZNF703, ZNF704, ZNF705A, ZNF705B, ZNF705D, ZNF705G, ZNF706, ZNF707, ZNF708, ZNF709, ZNF71, ZNF710, ZNF711, ZNF713, ZNF714, ZNF716, ZNF717, ZNF718, ZNF721, ZNF724, ZNF726, ZNF727, ZNF728, ZNF729, ZNF730, ZNF732, ZNF735, ZNF736, ZNF737, ZNF74, ZNF740, ZNF746, ZNF747, ZNF749, ZNF750, ZNF75A, ZNF75D, ZNF76, ZNF761, ZNF763, ZNF764, ZNF765, ZNF766, ZNF768, ZNF77, ZNF770, ZNF771, ZNF772, ZNF773, ZNF774, ZNF775, ZNF776, ZNF777, ZNF778, ZNF780A, ZNF780B, ZNF782, ZNF783, ZNF784, ZNF785, ZNF786, ZNF787, ZNF789, ZNF79, ZNF790, ZNF791, ZNF792, ZNF793, ZNF799, ZNF8, ZNF80, ZNF800, ZNF804A, ZNF804B, ZNF805, ZNF808, ZNF81, ZNF813, ZNF814, ZNF816, ZNF821, ZNF823, ZNF827, ZNF829, ZNF83, ZNF830, ZNF831, ZNF835, ZNF836, ZNF837, ZNF84, ZNF841, ZNF843, ZNF844, ZNF845, ZNF846, ZNF85, ZNF850, ZNF852, ZNF853, ZNF860, ZNF865, ZNF875, ZNF878, ZNF879, ZNF880, ZNF883, ZNF888, ZNF891, ZNF90, ZNF91, ZNF92, ZNF93, ZNF98, ZNF99, ZSCAN1, ZSCAN10, ZSCAN12, ZSCAN16, ZSCAN18, ZSCAN2, ZSCAN20, ZSCAN21, ZSCAN22, ZSCAN23, ZSCAN25, ZSCAN26, ZSCAN29, ZSCAN30, ZSCAN31, ZSCAN32, ZSCAN4, ZSCAN5A, ZSCAN5B, ZSCAN5C, ZSCAN9, ZUP1, ZXDA, ZXDB, ZXDC, ZZZ3

Column: Table1.xlsx-GRN19804-Regulator; Table1.xlsx-GRN19804-Regulator_1
Genes (8): BZW2, E2F3, ETV4, FOXM1, HMGA1, HMGB3, HOXC6, SOX4

Column: Table1.xlsx-GRN19804-Target
Genes (253): ABCA12, ACTL6A, ALDH18A1, AP1S1, ASF1B, ASPM, ATAD2, AURKA, AURKB, BIK, BIRC5, BLM, BUB1, BUB1B, C1QBP, CA9, CCNA2, CCNB1, CCNB2, CCNE1, CCNE2, CDC20, CDC6, CDC7, CDCA3, CDCA5, CDCA7, CDCA8, CDCP1, CDH3, CDKN3, CENPA, CENPE, CENPF, CENPM, CENPN, CEP55, CHPF, CIT, CKAP2, CKAP4, CKS2, COL10A1, COL11A1, COL17A1, COL1A1, COL5A1, COL5A2, CRABP2, CTHRC1, CXCL13, DEPDC1, DLGAP5, DSG2, DSP, DTL, ECT2, EEF1A2, EIF2AK1, EIF4EBP1, ENO1, ENO2, EPAS1, EPN3, ESRP1, EXO1, EZH2, FANCG, FANCI, FAP, FEN1, FERMT1, FKBP3, FOXF1, GFPT1, GGCT, GGH, GINS1, GMNN, GPI, GPR87, GPRASP1, GPX2, GREM1, HJURP, HLF, HMMR, HPRT1, ID4, ILF2, ITGB4, KIF11, KIF14, KIF15, KIF18B, KIF20A, KIF22, KIF2C, KIF4A, KLF2, KLF4, KNTC1, LAD1, LAPTM4B, LMNB1, LOXL2, LRP8, LRRC15, LSM2, LSR, MAD2L1, MAGED1, MAPK13, MARCKSL1, MCM10, MCM2, MCM4, MCM5, MCM6, MEIS1, MELK, MFAP2, MKI67, MLLT11, MMP1, MMP11, MMP14, MMP9, MND1, MNDA, MRPL3, MSH2, MTHFD2, NCAPG, NCAPG2, NCAPH, NDC80, NDUFS6, NEK2, NETO2, NIPSNAP1, NME1, NOP2, NPM3, NUF2, NUP155, NUSAP1, OIP5, PAFAH1B3, PAICS, PAK6, PBK, PCNA, PDK1, PERP, PFN2, PGBD5, PI15, PKNOX2, PLAU, PLOD2, PMAIP1, POLE2, PPAT, PPIF, PPP1R14B, PPP2R3A, PRAME, PRC1, PRDX4, PRIM2, PRKDC, PSAT1, PTPRF, PTTG1, PUS7, PYCR1, RAB15, RAB38, RACGAP1, RAD51AP1, RAD54B, RAD54L, RCC1, RFC3, RFC4, RFX2, RNASEH2A, RPL39L, RRM1, RRM2, SACK1A, SDC1, SERPINE2, SERPINH1, SFN, SFXN1, SHMT2, SKP2, SLC12A8, SLC1A4, SLC2A1, SLC6A8, SLC7A1, SLC7A5, SNRPD1, SOX17, SPAG5, SPC25, SPINT2, SPP1, SRD5A1, SRPK1, SRPRB, STIL, SULF1, SYT1, TACC3, TAL1, TBX4, TCF21, TFAP2A, TFAP2C, THBS2, THY1, TIMELESS, TK1, TMEM106C, TMEM14A, TMEM158, TMPRSS4, TNFRSF21, TOP2A, TPBG, TPD52, TPX2, TRAF4, TROAP, TTF2, TTK, TUBG1, TYMS, UBE2C, UBE2T, UCHL1, UCK2, VCAN, VRK1, WASF1, WNT5A, ZBTB16, ZWILCH, ZWINT
